Source: Rummagene, which extracts columns of genes from supplementary tables. Genes are given as human symbols even where the study used another organism, and not in the table's order.

Genes (2063): AAAS, AACS, AADAT, AANAT, AASDHPPT, AASS, ABAT, ABCA1, ABCB1, ABCB11, ABCB4, ABCC3, ABCC5, ABCC8, ABCD1, ABCG1, ABCG2, ABCG5, ABCG8, ABHD5, ACAA1, ACAA2, ACACA, ACACB, ACAD8, ACADL, ACADM, ACADS, ACADSB, ACADVL, ACAN, ACAT1, ACAT2, ACER1, ACER2, ACER3, ACHE, ACLY, ACMSD, ACO1, ACO2, ACOT12, ACOT8, ACOX1, ACOX2, ACOX3, ACP1, ACP2, ACP3, ACP4, ACP5, ACP6, ACSL1, ACSL3, ACSL4, ACSL5, ACSL6, ACSM1, ACSM2A, ACSM3, ACSM4, ACSM5, ACSS1, ACSS2, ACSS3, ACTB, ACY1, ACY3, ACYP1, ACYP2, ADA, ADCY1, ADCY10, ADCY2, ADCY3, ADCY4, ADCY5, ADCY6, ADCY7, ADCY8, ADCY9, ADH1A, ADH1B, ADH1C, ADH4, ADH5, ADH6, ADH7, ADHFE1, ADI1, ADK, ADO, ADRA2A, ADSL, ADSS1, ADSS2, AFMID, AGK, AGL, AGMAT, AGPAT1, AGPAT2, AGPAT3, AGPAT4, AGPAT5, AGPS, AGRN, AGT, AGXT, AGXT2, AHCY, AHCYL1, AHCYL2, AK1, AK2, AK3, AK4, AK5, AK7, AKAP5, AKR1A1, AKR1B1, AKR1B10, AKR1C1, AKR1C2, AKR1C3, AKR1C4, AKR1D1, AKT1, ALAD, ALAS1, ALAS2, ALB, ALDH18A1, ALDH1A1, ALDH1A2, ALDH1A3, ALDH1B1, ALDH2, ALDH3A1, ALDH3A2, ALDH3B1, ALDH3B2, ALDH4A1, ALDH5A1, ALDH6A1, ALDH7A1, ALDH9A1, ALDOA, ALDOB, ALDOC, ALG1, ALG10, ALG10B, ALG11, ALG12, ALG13, ALG14, ALG2, ALG3, ALG5, ALG6, ALG8, ALG9, ALLC, ALOX12, ALOX12B, ALOX15, ALOX15B, ALOX5, AMACR, AMD1, AMDHD1, AMDHD2, AMN, AMPD1, AMPD2, AMPD3, AMT, AMY1A, AMY1B, AMY1C, AMY2A, AMY2B, ANGPTL4, ANKRD1, ANP32A, ANPEP, AOC2, AOC3, AOX1, AP3M1, APIP, APOA1, APOA2, APOA5, APOB, APOC2, APOC3, APOE, APRT, ARF1, ARF3, ARFGEF2, ARG1, ARG2, ARSA, ARSB, ARSF, ARSG, ARSH, ARSI, ARSJ, ARSK, ARSL, ASAH1, ASAH2, ASL, ASMT, ASNS, ASPA, ASS1, ATIC, ATP5F1A, ATP5F1B, ATP5MC1, AUH, AWAT2, AZIN1, AZIN2, B3GALT6, B3GAT1, B3GAT2, B3GAT3, B3GNT2, B3GNT3, B3GNT4, B3GNT5, B3GNT6, B3GNT7, B3GNT8, B3GNT9, B4GALT1, B4GALT2, B4GALT3, B4GALT4, B4GALT5, B4GALT6, B4GALT7, BAAT, BBOX1, BCAN, BCAT1, BCAT2, BCKDHA, BCKDHB, BCO1, BCS1L, BDH1, BDH2, BGN, BHMT, BLVRA, BLVRB, BMAL1, BMP1, BPGM, BPNT1, BSG, BST1, BUD23, C1GALT1, C1GALT1C1, CA1, CA12, CA13, CA14, CA2, CA3, CA4, CA5A, CA5B, CA6, CA7, CA8, CA9, CACNA1A, CACNB2, CACNB3, CAD, CALM1, CALM2, CALM3, CALR, CANT1, CANX, CASC3, CAT, CAV1, CBR1, CBR3, CBS, CCN2, CCNC, CCT2, CCT3, CCT4, CCT5, CCT6A, CCT7, CCT8, CD36, CD38, CD44, CDA, CDIPT, CDK19, CDK8, CDO1, CDS1, CDS2, CDX2, CEL, CEPT1, CERK, CERS2, CERS3, CERS4, CERS5, CERS6, CERT1, CES1, CES2, CES5A, CETP, CGA, CGB5, CGB8, CH25H, CHAT, CHCHD4, CHDH, CHIA, CHIT1, CHKA, CHKB, CHPF, CHPF2, CHPT1, CHRM3, CHST1, CHST11, CHST12, CHST13, CHST14, CHST15, CHST2, CHST3, CHST5, CHST6, CHST7, CHST9, CHSY1, CHSY3, CKB, CKM, CKMT1A, CKMT1B, CKMT2, CLNS1A, CLOCK, CLPS, CMAS, CMPK1, CMPK2, CNDP1, CNDP2, CNOT10, CNOT12, CNOT2, CNOT3, CNOT4, CNOT6, CNOT7, CNOT8, CNOT9, COASY, COMT, COQ2, COX10, COX15, COX17, CP, CPOX, CPS1, CPT1A, CPT1B, CPT1C, CPT2, CRAT, CREBBP, CRLS1, CROT, CS, CSAD, CSGALNACT1, CSGALNACT2, CSNK1G2, CSPG4, CTH, CTNNB1, CTPS1, CTPS2, CTSA, CUBN, CYC1, D2HGDH, DAD1, DAO, DBH, DBT, DCK, DCN, DCP1A, DCP1B, DCP2, DCPS, DCT, DCTD, DDC, DDO, DDOST, DDX20, DDX6, DECR1, DEGS1, DEGS2, DGAT1, DGAT2, DGKA, DGKB, DGKD, DGKE, DGKG, DGKH, DGKI, DGKQ, DGKZ, DGUOK, DHCR24, DHCR7, DHDH, DHFR, DHODH, DHPS, DHRS3, DHRS4, DHRS4L2, DHRS9, DIO1, DIO2, DIO3, DIS3, DLAT, DLD, DLST, DMGDH, DNAJC19, DNMT1, DNMT3A, DNMT3B, DNMT3L, DOHH, DOLK, DOLPP1, DPAGT1, DPM1, DPM2, DPM3, DPP4, DPYD, DPYS, DSE, DTYMK, DUT, EARS2, EBP, ECHS1, ECI1, ECI2, EDC3, EDC4, EDEM1, EDEM2, EDEM3, EEF1A1, EEF1B2, EEF1D, EEF1G, EEF2, EHHADH, EIF1AX, EIF2B1, EIF2B2, EIF2B3, EIF2B4, EIF2B5, EIF2S1, EIF2S2, EIF2S3, EIF3A, EIF3B, EIF3C, EIF3D, EIF3E, EIF3F, EIF3G, EIF3H, EIF3I, EIF3J, EIF3K, EIF4A1, EIF4A2, EIF4A3, EIF4B, EIF4E, EIF4EBP1, EIF4G1, EIF4H, EIF5, EIF5A, EIF5A2, EIF5B, ELAVL1, ELOVL1, ELOVL2, ELOVL3, ELOVL4, ELOVL5, ELOVL6, ELOVL7, ENO1, ENO2, ENO3, ENOPH1, ENPP1, ENPP2, ENPP3, ENPP6, ENPP7, ENTPD1, ENTPD2, ENTPD3, ENTPD4, ENTPD5, ENTPD6, ENTPD8, EP300, EPHX1, EPHX2, EPRS1, ESRRA, ETF1, ETHE1, ETNK1, ETNK2, EXOSC1, EXOSC2, EXOSC3, EXOSC4, EXOSC5, EXOSC6, EXOSC7, EXOSC8, EXOSC9, EXT1, EXT2, F10, F2, F7, F9, FABP1, FABP4, FABP6, FADS1, FADS2, FAH, FAM153A, FAR1, FAR2, FASN, FAU, FBP1, FBP2, FBXL3, FBXL5, FBXO4, FBXO6, FBXW2, FBXW4, FBXW5, FBXW7, FCSK, FDFT1, FDPS, FECH, FFAR1, FFAR4, FH, FHIT, FHL2, FIG4, FKBP9, FLAD1, FMO1, FMO2, FMO3, FMO4, FMO5, FMOD, FPGS, FPGT, FSHB, FTCD, FTH1, FTMT, FURIN, FUT8, FXN, G0S2, G6PC1, G6PC2, G6PC3, G6PD, GAA, GAD1, GAD2, GAL3ST1, GALC, GALE, GALK1, GALK2, GALM, GALNT1, GALNT10, GALNT11, GALNT12, GALNT13, GALNT14, GALNT15, GALNT16, GALNT17, GALNT18, GALNT2, GALNT3, GALNT5, GALNT6, GALNT7, GALNT8, GALNT9, GALNTL5, GALNTL6, GALT, GAMT, GANAB, GANC, GAPDH, GAPDHS, GART, GATA4, GATM, GBA1, GBA2, GBA3, GBE1, GC, GCAT, GCDH, GCG, GCGR, GCK, GCKR, GCLC, GCLM, GCNT1, GCNT3, GCNT4, GDA, GEMIN2, GEMIN4, GEMIN5, GEMIN6, GEMIN7, GFER, GFPT1, GFPT2, GFUS, GGCT, GGCX, GGPS1, GGT1, GGT5, GGT6, GGT7, GIP, GK, GK2, GLA, GLB1, GLCE, GLDC, GLIPR1, GLO1, GLP1R, GLRX, GLS, GLS2, GLUD1, GLUD2, GLUL, GLYCTK, GM2A, GMDS, GMPPA, GMPPB, GMPR, GMPR2, GMPS, GNA11, GNA14, GNA15, GNAI1, GNAI2, GNAO1, GNAQ, GNAS, GNB1, GNB2, GNB3, GNB4, GNB5, GNE, GNG10, GNG11, GNG12, GNG13, GNG2, GNG3, GNG4, GNG5, GNG7, GNG8, GNGT1, GNGT2, GNMT, GNPAT, GNPDA1, GNPDA2, GNPNAT1, GNS, GOT1, GOT2, GPAA1, GPAM, GPAT2, GPAT4, GPC1, GPC2, GPC3, GPC4, GPC5, GPC6, GPCPD1, GPD1, GPD1L, GPD2, GPHN, GPI, GPR119, GPT, GPT2, GPX1, GPX2, GPX3, GPX4, GPX5, GPX6, GPX7, GRHL1, GRHPR, GRP, GRPEL1, GRPEL2, GSPT2, GSR, GSS, GSTA1, GSTA2, GSTA3, GSTA4, GSTA5, GSTK1, GSTM1, GSTM2, GSTM3, GSTM4, GSTM5, GSTO1, GSTO2, GSTP1, GSTT1, GSTT2, GSTZ1, GUCY1A1, GUCY1A2, GUCY1B1, GUCY2C, GUCY2D, GUCY2F, GUK1, GUSB, GXYLT1, GXYLT2, GYG1, GYG2, GYS1, GYS2, HAAO, HACL1, HADH, HADHA, HADHB, HAGH, HAGHL, HAL, HAO1, HAO2, HAS1, HAS2, HAS3, HCCS, HDAC3, HDC, HEMK1, HEXA, HEXB, HGD, HIBADH, HIBCH, HIF1A, HK1, HK2, HK3, HMBS, HMGCL, HMGCR, HMGCS1, HMGCS2, HMMR, HMOX1, HMOX2, HNMT, HNRNPD, HPD, HPGDS, HPRT1, HPSE, HPSE2, HS2ST1, HS3ST1, HS3ST2, HS3ST3A1, HS3ST3B1, HS3ST4, HS3ST5, HS3ST6, HS6ST1, HS6ST2, HS6ST3, HSCB, HSD11B1, HSD17B1, HSD17B10, HSD17B12, HSD17B3, HSD17B4, HSD17B7, HSD3B1, HSD3B2, HSD3B7, HSPA1B, HSPA8, HSPA9, HSPB1, HSPD1, HSPG2, HYAL1, HYAL2, HYI, IDH1, IDH2, IDH3A, IDH3B, IDH3G, IDI1, IDI2, IDO1, IDO2, IDS, IDUA, IL4I1, IMPA1, IMPA2, IMPDH1, IMPDH2, INHA, INHBA, INHBB, INHBC, INHBE, INMT, INPP1, INPP4A, INPP4B, INPP5A, INPP5B, INPP5E, INPP5J, INPP5K, INPPL1, INS, IPMK, IPPK, IQGAP1, ISL1, ISYNA1, ITPA, ITPK1, ITPKA, ITPKB, ITPR2, ITPR3, IVD, IYD, JMJD7-PLA2G4B, KCNB1, KCNC2, KCNG2, KCNJ11, KCNS3, KDSR, KERA, KHK, KHSRP, KIF13A, KIFC3, KMO, KYAT1, KYAT3, KYNU, L2HGDH, LALBA, LAP3, LBR, LCAT, LCLAT1, LCMT1, LCMT2, LCT, LDHA, LDHAL6A, LDHAL6B, LDHB, LDHC, LDHD, LDLR, LDLRAP1, LEP, LGMN, LHB, LIPC, LIPE, LIPF, LIPG, LMAN1, LONP2, LPA, LPCAT1, LPCAT2, LPCAT3, LPCAT4, LPGAT1, LPIN1, LPIN2, LPIN3, LPL, LRAT, LRP2, LSM1, LSM2, LSM3, LSM4, LSM5, LSM6, LSS, LTA4H, LTC4S, LUM, LYPLA1, LYPLA2, LYVE1, MAGOH, MAN1A1, MAN1A2, MAN1B1, MAN1C1, MAN2A1, MANEA, MAOA, MAOB, MAPDA, MAPK11, MAPK14, MAPKAPK2, MARCKS, MARS2, MAT1A, MAT2A, MAT2B, MBOAT1, MBOAT2, MBOAT7, MCCC1, MCCC2, MCEE, MCFD2, MCTS1, MDH1, MDH2, ME1, ME2, ME3, MED1, MED10, MED11, MED12, MED13L, MED14, MED15, MED16, MED17, MED18, MED19, MED20, MED21, MED22, MED23, MED24, MED25, MED26, MED27, MED29, MED30, MED31, MED4, MED6, MED7, MED8, MED9, METTL2B, METTL6, MGAM, MGAT1, MGAT2, MGAT3, MGAT4A, MGAT4B, MGAT4C, MGAT5, MGLL, MGST1, MGST2, MGST3, MIF, MINPP1, MIOX, MLEC, MLX, MLXIPL, MLYCD, MMAB, MMUT, MOCOS, MOCS1, MOCS2, MOCS3, MOGS, MPI, MPST, MRI1, MSMO1, MTAP, MTHFD1, MTHFD1L, MTHFD2, MTHFD2L, MTHFR, MTM1, MTMR1, MTMR14, MTMR2, MTMR3, MTMR4, MTMR6, MTMR7, MTOR, MTR, MTTP, MTX1, MTX2, MUC12, MUC13, MUC15, MUC16, MUC17, MUC19, MUC2, MUC21, MUC3B, MUC4, MUC5AC, MUC5B, MUC6, MUC7, MUCL1, MVD, MVK, NADK, NADSYN1, NAGK, NAGLU, NAGS, NAMPT, NANP, NANS, NAT1, NAT2, NCAN, NCBP1, NCBP2, NCOA1, NCOA2, NCOA3, NCOA6, NCOR1, NCOR2, NDST1, NDST2, NDST3, NDST4, NEU1, NEU2, NEU3, NEU4, NFS1, NFYA, NFYB, NIT2, NME1, NME1-NME2, NME2, NME3, NME4, NME5, NME6, NME7, NMNAT1, NMNAT2, NMNAT3, NNMT, NNT, NOP56, NOS1, NOS2, NOS3, NPAS2, NPL, NPR1, NPR2, NQO1, NR1D1, NR2E3, NRF1, NSDHL, NT5C, NT5C1A, NT5C1B, NT5C2, NT5C3A, NT5E, NT5M, NUDT12, NUDT2, NUDT5, NUDT9, NUP107, NUP133, NUP153, NUP155, NUP188, NUP205, NUP210, NUP214, NUP35, NUP37, NUP42, NUP43, NUP50, NUP54, NUP58, NUP62, NUP85, NUP88, NUP93, OAT, OAZ1, OAZ2, OAZ3, OCRL, ODC1, OGDH, OGDHL, OGN, OMD, OPLAH, OSBP, OTC, OXCT1, OXCT2, P4HA1, P4HA2, P4HA3, P4HB, PABPC1, PAFAH1B1, PAFAH1B2, PAFAH1B3, PAFAH2, PAH, PAICS, PAIP1, PAM16, PANK1, PANK2, PANK3, PANK4, PAOX, PAPSS1, PAPSS2, PARN, PATL1, PAX6, PC, PCBD1, PCCA, PCCB, PCK1, PCK2, PCSK1, PCYT1A, PCYT1B, PCYT2, PDE10A, PDE11A, PDE1A, PDE1B, PDE1C, PDE2A, PDE3A, PDE3B, PDE4A, PDE4B, PDE4C, PDE4D, PDE5A, PDE6A, PDE6B, PDE6C, PDE6D, PDE6G, PDE6H, PDE7A, PDE7B, PDE8A, PDE8B, PDE9A, PDHA1, PDHA2, PDHB, PDHX, PDIA3, PDK1, PDK2, PDK3, PDK4, PDP1, PDP2, PDPR, PDXK, PEMT, PEX11A, PFAS, PFDN1, PFDN2, PFDN4, PFDN5, PFDN6, PFKFB1, PFKFB2, PFKFB3, PFKFB4, PFKL, PFKM, PFKP, PGAM1, PGAM2, PGAM4, PGAP1, PGD, PGK1, PGK2, PGLS, PGM1, PGM2, PGM2L1, PGM3, PGP, PGS1, PHAX, PHGDH, PHKA1, PHKA2, PHKB, PHKG1, PHKG2, PHOSPHO1, PHPT1, PHYH, PI4K2A, PI4K2B, PI4KA, PI4KB, PIGA, PIGB, PIGC, PIGF, PIGG, PIGH, PIGK, PIGL, PIGM, PIGN, PIGO, PIGP, PIGQ, PIGS, PIGT, PIGU, PIGV, PIGW, PIGX, PIK3C2A, PIK3C2B, PIK3C2G, PIK3C3, PIK3CA, PIK3CB, PIK3CD, PIK3CG, PIK3R1, PIK3R2, PIK3R3, PIK3R4, PIK3R5, PIK3R6, PIKFYVE, PIP4K2A, PIP4K2B, PIP4K2C, PIP5K1A, PIP5K1B, PIP5K1C, PIPOX, PISD, PITPNB, PKLR, PKM, PLA2G10, PLA2G12A, PLA2G12B, PLA2G15, PLA2G1B, PLA2G2A, PLA2G2C, PLA2G2D, PLA2G2E, PLA2G2F, PLA2G3, PLA2G4A, PLA2G4B, PLA2G4C, PLA2G4D, PLA2G4E, PLA2G4F, PLA2G5, PLA2G6, PLA2G7, PLAAT3, PLAUR, PLBD1, PLCB1, PLCB2, PLCB3, PLCB4, PLCD1, PLCD3, PLCD4, PLCE1, PLCG1, PLCG2, PLCZ1, PLD1, PLD2, PLD3, PLD4, PLD6, PLIN1, PLIN2, PLPP1, PLPP2, PLPP3, PLTP, PMM1, PMM2, PMPCA, PMPCB, PMVK, PNLIP, PNLIPRP1, PNLIPRP2, PNMT, PNP, PNPLA2, PNPLA3, PNPLA4, PNPLA8, PNPO, PNPT1, POLA1, POLA2, POLD1, POLD2, POLD3, POLD4, POLE, POLE2, POLE3, POLE4, POLR1A, POLR1B, POLR1C, POLR1D, POLR1E, POLR1H, POLR2A, POLR2B, POLR2C, POLR2D, POLR2E, POLR2F, POLR2G, POLR2H, POLR2I, POLR2J, POLR2J2, POLR2J3, POLR2K, POLR2L, POLR3A, POLR3B, POLR3C, POLR3D, POLR3F, POLR3G, POLR3GL, POLR3H, POLR3K, POM121, POMC, PPARA, PPARG, PPARGC1A, PPARGC1B, PPAT, PPCDC, PPCS, PPM1L, PPOX, PPP1CA, PPP1CB, PPP1CC, PPP2CA, PPP2CB, PPP2R1A, PPP2R1B, PPP2R2A, PPP2R5D, PRDX6, PREB, PRELP, PRIM1, PRIM2, PRKAA1, PRKAA2, PRKAB1, PRKAB2, PRKACA, PRKACB, PRKACG, PRKAG2, PRKAR1A, PRKAR1B, PRKAR2A, PRKAR2B, PRKCA, PRKCD, PRKCSH, PRKD1, PRMT5, PROC, PRODH, PRODH2, PROS1, PROZ, PRPS1, PRPS1L1, PRPS2, PRUNE1, PSAP, PSAT1, PSMA1, PSMA2, PSMA3, PSMA4, PSMA5, PSMA6, PSMA7, PSMA8, PSMB1, PSMB10, PSMB2, PSMB3, PSMB4, PSMB5, PSMB6, PSMB7, PSMB8, PSMB9, PSMC1, PSMC2, PSMC3, PSMC4, PSMC5, PSMC6, PSMD1, PSMD10, PSMD11, PSMD12, PSMD13, PSMD14, PSMD2, PSMD3, PSMD4, PSMD5, PSMD6, PSMD7, PSMD8, PSMD9, PSME1, PSME2, PSME4, PSMF1, PSPH, PTDSS1, PTDSS2, PTEN, PTGDS, PTGES, PTGES2, PTGIS, PTGS1, PTGS2, PYCR1, PYCR2, PYCR3, PYGB, PYGL, PYGM, QDPR, QPRT, QTGAL, RAE1, RANBP2, RAP1A, RAP1B, RAPGEF3, RAPGEF4, RBM8A, RBP2, RDH10, RDH11, RDH12, RDH16, RDH5, RDH8, RENBP, RETSAT, RFK, RFT1, RNPS1, RORA, RPE, RPE65, RPEL1, RPIA, RPL10, RPL10A, RPL11, RPL12, RPL13, RPL13A, RPL14, RPL15, RPL17, RPL18, RPL18A, RPL19, RPL21, RPL22, RPL23, RPL23A, RPL24, RPL26, RPL26L1, RPL27, RPL27A, RPL28, RPL29, RPL3, RPL30, RPL31, RPL32, RPL34, RPL35, RPL35A, RPL36, RPL36A, RPL37, RPL37A, RPL38, RPL39, RPL3L, RPL4, RPL41, RPL5, RPL6, RPL7, RPL7A, RPL8, RPL9, RPLP0, RPLP1, RPLP2, RPN1, RPN2, RPS10, RPS11, RPS12, RPS13, RPS14, RPS15, RPS15A, RPS16, RPS17, RPS18, RPS19, RPS2, RPS20, RPS21, RPS23, RPS24, RPS25, RPS26, RPS27, RPS27A, RPS28, RPS29, RPS3, RPS3A, RPS4X, RPS4Y1, RPS5, RPS6, RPS7, RPS8, RPS9, RPSA, RRM1, RRM2, RRM2B, RXRA, SACM1L, SAMM50, SAR1B, SARDH, SAT1, SAT2, SC5D, SCARB1, SCLY, SCO2, SCP2, SDC1, SDC2, SDC3, SDC4, SDHA, SDHB, SDHC, SDHD, SDS, SEC11A, SEC11C, SEC13, SEC23A, SEC24B, SEC24C, SEC24D, SEC31A, SEC61A1, SEC61A2, SEC61B, SEC61G, SEH1L, SELENOI, SEMA6D, SEPHS1, SEPHS2, SGMS1, SGMS2, SGPL1, SGPP1, SGPP2, SGSH, SHMT1, SHMT2, SI, SIN3A, SIN3B, SLC10A1, SLC10A2, SLC16A1, SLC16A3, SLC16A4, SLC16A8, SLC19A1, SLC19A2, SLC19A3, SLC22A1, SLC22A2, SLC22A3, SLC23A1, SLC23A2, SLC25A1, SLC25A10, SLC25A11, SLC25A12, SLC25A13, SLC25A15, SLC25A16, SLC25A17, SLC25A2, SLC25A20, SLC25A21, SLC25A32, SLC25A4, SLC25A5, SLC25A6, SLC27A1, SLC27A2, SLC27A5, SLC2A1, SLC2A2, SLC2A3, SLC2A4, SLC2A5, SLC37A4, SLC44A1, SLC44A2, SLC44A3, SLC44A4, SLC44A5, SLC46A1, SLC5A1, SLC5A5, SLC5A6, SLC6A8, SLC9A1, SLCO1A2, SLCO1B1, SLCO1B3, SMARCD3, SMG1, SMG5, SMG6, SMG7, SMG8, SMG9, SMN1, SMN2, SMOX, SMPD1, SMPD2, SMPD3, SMPD4, SMS, SNAP25, SNRPB, SNRPD1, SNRPD2, SNRPD3, SNRPE, SNRPF, SNRPG, SNUPN, SORD, SPCS1, SPCS2, SPCS3, SPHK1, SPHK2, SPTLC1, SPTLC2, SQLE, SQOR, SRD5A1, SRD5A2, SRD5A3, SREBF1, SREBF2, SRM, SRP14, SRP19, SRP54, SRP68, SRP72, SRP9, SRPRA, SRPRB, SRR, SSR1, SSR2, SSR3, SSR4, ST3GAL1, ST3GAL2, ST3GAL3, ST3GAL6, ST6GAL1, ST6GALNAC2, ST6GALNAC3, ST6GALNAC4, ST8SIA2, ST8SIA3, ST8SIA6, STAB2, STAR, STARD4, STARD5, STARD6, STK11, STS, STT3A, STX1A, STXBP1, SUCLA2, SUCLG1, SUCLG2, SULT1A1, SULT1A2, SULT1A3, SULT1A4, SULT1E1, SULT2A1, SULT2B1, SUMF1, SUMF2, SUOX, SYNJ1, SYNJ2, SYT5, TALDO1, TAT, TBCA, TBCB, TBCC, TBCD, TBCE, TBL1X, TBL1XR1, TBXAS1, TCP1, TDO2, TEAD1, TEAD2, TEAD3, TEAD4, TECR, TGS1, TH, THTPA, TIAM2, TIMM10, TIMM10B, TIMM13, TIMM17A, TIMM17B, TIMM22, TIMM23B, TIMM44, TIMM50, TIMM8A, TIMM8B, TIMM9, TK1, TK2, TKFC, TKT, TKTL1, TM7SF2, TMLHE, TNFRSF21, TNFSF13, TNPO1, TOMM20, TOMM22, TOMM40, TOMM5, TOMM7, TOMM70, TP53, TPH1, TPH2, TPI1, TPK1, TPMT, TPO, TPR, TPTE2, TRAM1, TRDMT1, TREH, TRIB3, TRMT11, TSHB, TST, TUBA1A, TUBA1B, TUBA1C, TUBA3C, TUBA3D, TUBA4A, TUBB1, TUBB2A, TUBB2B, TUBB3, TUBB4A, TUBB4B, TUBB6, TUSC3, TXN, TXNDC12, TXNRD1, TXNRD2, TYMP, TYMS, TYR, TYRP1, UAP1, UBA52, UCK1, UCK2, UCKL1, UGCG, UGDH, UGGT1, UGGT2, UGP2, UGT1A1, UGT1A10, UGT1A3, UGT1A4, UGT1A5, UGT1A6, UGT1A7, UGT1A8, UGT1A9, UGT2A1, UGT2A3, UGT2B10, UGT2B11, UGT2B15, UGT2B17, UGT2B28, UGT2B4, UGT2B7, UGT8, UMPS, UPB1, UPF2, UPF3A, UPF3B, UPP1, UPP2, UPRT, URAD, UROC1, UROD, UROS, USP11, UST, UXS1, VAC14, VAMP2, VAPA, VAPB, VBP1, VCAN, VDAC1, VKORC1, WARS1, WARS2, WDR77, WWTR1, XDH, XPO1, XRN1, XRN2, YAP1, YWHAB, YWHAZ, ZFP36, ZFP36L1
Column: Table_4.xlsx-代谢相关基因-A2M
Caption: Click here for additional data file

Paper: PMC9556868
